Gene lists read by software from the paper's tables and supplementary files (Rummagene). Names were converted to human gene symbols, whatever the organism studied; row order is not kept.

Genes (38): HAUS5, SLC25A24, CLMB, SLC35D2, IPO7, WWC1, DBF4, MAPK8, DNMBP, MRAS, FCHSD1, MRPL52, TRDMT1, IFFO1, EYA3, RHEBL1, NAA15, RASL10B, ZDHHC13, KLHL29, POM121, NHSL1, DDX27, VPS45, STAG1, BTBD9, SLC8A2, CAMK1, ZNF268, C1S, MRPS18B, KNTC1, PRKDC, ANAPC16, AVEN, USP34, C2CD3, PTPRS
Column: Table_3.xlsx-Hub_genes_from_pink_module-Unnamed_1
Caption: The top one (showing the highest correlation with the RW/AS-RSV phenotype; P-value = 1.67×10-9; **Supplementary Table 3**)  Click here for additional data file

Paper: PMC9128527
